Source: Rummagene, which extracts columns of genes from supplementary tables. Genes are given as human symbols even where the study used another organism, and not in the table's order.

Genes (6): ST3GAL1 ST3GAL4 ST3GAL2 ST3GAL5 ST8SIA1 ST6GALNAC2
Column: cin-suppl.4-2014-015.nxml--GENES
Caption: multiple copy numbers in a gene to study the association with cigarette smoking (Tables 3–**7**)  P values of genes in GANGLIOSIDE_BIOSYNTHESISST3GAL1ST8SIA1ST3GAL5ST3GAL4ST6GALNAC2ST3GAL2

Paper: PMC4218657
